Paper: PMC9478909
Source: Rummagene, which extracts columns of genes from supplementary tables. Genes are given as human symbols even where the study used another organism, and not in the table's order.

Column: Data_Sheet_1.docx-2-Section_III_Attitude_based_questions
Caption: information (open-ended questions) was also given in the questionnaire. The questionnaire is included as **Supplementary material S3**  Click here for additional data file
Genes (10): C3 C5 PLAC8 C6 C7 SUPT20H C2 C9 C12orf57 C4A

Column: Data_Sheet_1.docx-3-Section_IV_Practice_related_questions
Caption: information (open-ended questions) was also given in the questionnaire. The questionnaire is included as **Supplementary material S3**  Click here for additional data file
Genes (7): ACKR2 DIO3 USE1 MAB21L3 UBA7 DIO2 CENPX
